Paper: PMC10879500
Gene lists read by software from the paper's tables and supplementary files (Rummagene). Names were converted to human gene symbols, whatever the organism studied; row order is not kept.

Column: 42003_2024_5823_MOESM4_ESM.xlsx-Foglio1-GENE
Genes (86): UBR4, MAPK14, TXNDC5, NME1, KEAP1, RAB14, SPTLC1, MAGED2, ATAD3B, ARF5, PPP6R3, VPS26B, VPS29, COG6, EXOC4, CSNK2B, SERPINA1, YPEL5, HP, HMGB1, TSC2, FAF2, SNX9, GTF2H2, AP2M1, CSNK1D, ZW10, PLD1, SPTLC2, COPE, MTOR, ARF3, VPS51, PSMC2, PRDX4, SNX27, PGAM1, VPS53, RAB5A, ANK2, PSMD13, APOA1, PRKACA, EXOC7, SORT1, DDOST, NSF, RAB18, PIP5K1A, RRAGA, MAPK1, DNM2, ILF2, HOOK1, PLD2, PSMD11, ELMO2, TF, VAPA, ATP6V1H, AP2A2, ARMC8, PRKAA1, SEC23A, RAB5B, ATP6V1D, COPG2, PRKAG1, TBC1D17, VPS26A, ARL1, KIF2A, LTF, CAPZA2, PPP6C, LPCAT1, VPS16, ATG101, ARF4, SRP14, SEC13, PSMC3, VPS39, VAPB, ATG7, GRB2

Column: 42003_2024_5823_MOESM6_ESM.xlsx-Fig_7-Fig_7a
Genes (34): COX4I1, SDHC, COX5B, FOXO3, ATP5F1B, SEC13, AKT1, FRK, PIK3C2A, BAD, CYC1, MAP2K2, MT-CO2, CYB5A, AHCTF1, RRAS, COX8A, SURF1, MAPK3, NDUFA11, NDUFB7, SOS1, NDUFA2, UQCRC1, NDUFA3, NDUFB11, NDUFA13, ARF5, KRAS, NDUFS6, UQCR11, MT-CO3, ATP5MF, CDK4
